Paper: PMC3353230
Source: Rummagene, which extracts columns of genes from supplementary tables. Genes are given as human symbols even where the study used another organism, and not in the table's order.

Column: 1471-2172-13-18.nxml--GeneName_Symbol_1
Caption: gene expression levels and similar expression trends of selected targets throughout SLV development (Table **3**)  Relative expression of DE genes in SL samplesa from microarray vs. qRT-PCR analysisbGeneSymbolIRF1TLR15CR2POU2AF1B2MCRYABNPYTRAF5LITAFTYRTRP1
Genes (19): ASB12, P3H2, SLC35G2, MRRF, VSX1, UPK3B, H3C14, SLC24A5, FCGBP, TAC1, CRYAB, KCNE5, PTH, MMP13, TYR, MMP9, SLC22A5, GOLGB1, HVCN1

Column: 1471-2172-13-18.nxml--GeneName_Symbol
Genes (53): TAP2, NAAA, GZMA, FBP2, XCL1, LCP1, BTK, C3, IL2RG, PDCD1, IRF4, TF, CARD11, LITAF, IL18, LIMD2, CXCR4, SLC24A5, SYT12, ENTPD1, CD163, CRYAB, TMEM9, TSPAN15, AKAP12, IRF1, POU2AF1, TRAF5, IL15, BLVRA, NPY, C3AR1, GSTA1, TNFSF13B, GJA5, SPI1, CR2, SLC24A2, KCNMB1, PIK3AP1, CD5, BTN1A1, B2M, LAT2, IRF8, AGR2, GPR174, MALT1, TYR, FKBP1B, LYZ, GPR143, CD83

Column: 1471-2172-13-18.nxml--Unnamed_0
Genes (9): CR2, POU2AF1, TYR, IRF1, NPY, LITAF, TRAF5, CRYAB, B2M
